Paper: PMC11445439
Gene lists read by software from the paper's tables and supplementary files (Rummagene). Names were converted to human gene symbols, whatever the organism studied; row order is not kept.

Column: 41598_2024_Article_73748.nxml-Table_1-Gene
Genes (29): CYP2S1, CACNA1S, CYP2J2, CYP2R1, CYP3A5, CYP2C9, CFTR, CYP2F1, CYP2A6, CYP2B6, CYP3A4, CYP2W1, CYP4F2, ABCG2, CYP17A1, CYP3A7, CYP1B1, CYP2C19, CYP1A1, CYP3A43, CYP4A22, CYP4A11, CYP2C8, CYP2D6, CYP1A2, CYP2A13, CYP2E1, ABCB1, CYP4B1

Column: 41598_2024_Article_73748.nxml-Table_1-Gene_1
Genes (29): RYR1, SLCO1B1, UGT2B7, SLCO1B3, DPYD, NAT1, CYP19A1, SLC15A2, SLC22A2, G6PD, GSTM1, UGT1A4, GSTP1, SLCO2B1, UGT1A1, PTGIS, XPC, TBXAS1, IFNL3, SULT1A1, UGT2B15, POR, VKORC1, CYP26A1, NUDT15, NAT2, F5, UGT2B17, TPMT

Column: 41598_2024_Article_73748.nxml-Table_2-Gene; 41598_2024_73748_MOESM7_ESM.xlsx-Sheet1-Supplementary_Table_5_Diplotypes_across_the_1KGP_dataset; 41598_2024_73748_MOESM8_ESM.xlsx-Sheet1-Supplementary_Table_6_Frequencies_of_alleles_across_the_1KGP_dataset
Genes (58): CYP4A22, CYP2W1, SULT1A1, POR, SLCO1B1, CFTR, CYP4A11, UGT1A1, CYP26A1, CYP2C19, CYP2D6, SLCO1B3, UGT2B15, CYP2F1, CYP2S1, CYP2E1, CYP2R1, NUDT15, CYP2A6, SLC15A2, RYR1, VKORC1, UGT2B17, UGT2B7, XPC, CYP2J2, NAT1, ABCG2, GSTM1, PTGIS, CYP1A1, CYP3A5, CYP2B6, CYP2C9, GSTP1, ABCB1, CYP19A1, CYP4F2, CYP1A2, CYP17A1, SLCO2B1, CYP2A13, NAT2, G6PD, TBXAS1, CYP2C8, TPMT, CYP1B1, SLC22A2, CACNA1S, IFNL3, CYP3A4, CYP3A7, CYP3A43, CYP4B1, UGT1A4, F5, DPYD

Column: 41598_2024_73748_MOESM4_ESM.pdf-0-Unnamed_0
Genes (11): CYP2D6, CYP2E1, SLC22A2, CYP2A6, UGT1A4, CYP2B6, CYP4F2, GSTM1, UGT2B17, UGT2B15, SULT1A1

Column: 41598_2024_73748_MOESM5_ESM.xlsx-Sheet1-Supplemental_Table_3_Genes_and_corresponding_phenotype_with_abnormal_priority_and_high_risk_according_to_CPIC
Genes (13): TPMT, CYP2B6, SLCO1B1, CYP2D6, ABCG2, NUDT15, CYP2C19, CYP3A5, CACNA1S, UGT1A1, RYR1, DPYD, CYP2C9

Column: 41598_2024_73748_MOESM6_ESM.csv--Unnamed_18
Genes (48): G6PD, CYP19A1, CYP2A6, CYP3A5, GSTP1, UGT1A8, CYP2R1, CYP4B1, CYP2B6, CYP2D6, SLCO1B3, CYP4F2, CACNA1S, NUDT15, SULT1A1, CYP4A22, F5, SLC15A2, CFTR, XPC, UGT2B15, CYP1A2, SLCO1B1, CYP1A1, CYP2C8, CYP26A1, ABCG2, CYP1B1, CYP2C9, NAT1, CYP3A43, PTGIS, UGT1A4, IFNL3, CYP4A11, TPMT, TBXAS1, CYP2J2, POR, CYP2S1, CYP2A13, ABCB1, SLC22A2, CYP3A7, RYR1, SLCO2B1, DPYD, CYP2E1

Column: 41598_2024_73748_MOESM6_ESM.csv--Unnamed_20
Genes (48): CYP4F2, CYP26A1, GSTP1, CYP2S1, G6PD, CYP2A6, CYP2B6, CYP2E1, CYP19A1, CYP2J2, SLCO1B3, TBXAS1, UGT1A4, ABCG2, CACNA1S, SLCO1B1, SULT1A1, SLCO2B1, CYP2A13, CYP2C8, CYP1B1, IFNL3, SLC22A2, CYP3A43, RYR1, CYP3A7, CYP2D6, CYP3A5, CYP4B1, CYP1A2, CYP2C9, TPMT, NAT1, SLC15A2, UGT2B15, CYP4A22, UGT1A1, CYP1A1, PTGIS, NUDT15, F5, CYP2R1, DPYD, ABCB1, POR, XPC, CYP4A11, CFTR

Column: 41598_2024_73748_MOESM9_ESM.xlsx-Overall-Supplementary_Table_7_Comparison_of_allele_frequencies_across_the_1KGP_dataset_to_PharmGKB
Genes (7): CYP2C19, CYP2D6, TPMT, G6PD, CYP2C9, DPYD, CYP2B6

Column: 41598_2024_73748_MOESM10_ESM.csv--Supplementary_Table_8_Frequencies_of_phenotypes_across_the_1KGP_dataset
Genes (16): CYP2D6, RYR1, CYP2C9, CYP2C19, CYP2B6, DPYD, TPMT, UGT1A1, CYP3A5, ABCG2, CFTR, SLCO1B1, F5, CACNA1S, NUDT15, IFNL3

Column: 41598_2024_73748_MOESM11_ESM.xlsx-Overall-Supplementary_Table_9_Comparison_of_phenotype_frequencies_across_the_1KGP_dataset_to_PharmGKB
Genes (10): NUDT15, CYP3A5, TPMT, CYP2D6, UGT1A1, CYP2C19, ABCG2, CYP2C9, CYP2B6, DPYD
